Paper: PMC11131999
Gene lists read by software from the paper's tables and supplementary files (Rummagene). Names were converted to human gene symbols, whatever the organism studied; row order is not kept.

Column: aging-16-205763-s002.xlsx-Sheet1-Supplementary_Table_1_Immune-related_genes_obtained_from_ImmPort
Genes (1375): THPO, ADA2, APOBEC3F, NFKBIA, TNFRSF10C, IFNGR1, NR2C1, IL17RD, DMBT1, TGFBR2, HLA-DRB5, GALR2, HGF, TK2, GIPR, CD86, NRP2, CXCR6, SEMG2, TGFB2, IL36RN, CTSS, DEFB126, FGF5, IL16, HTR3A, SEMA5A, IL17A, SDC1, IKBKG, TNFRSF8, GIP, ACKR4, ICAM1, OBP2B, KLRK1, LTB4R2, PF4, IL11RA, NRTN, OXT, TAC1, CCL4L2, PPY, IL27, TNFRSF13C, GAL, IL20RB, DCD, CCL1, CANX, PAK2, MC3R, S100A5, AMELX, IL12A, ROBO3, NMBR, KIR2DL1, TNFRSF4, IL5RA, CD70, CXCL6, ADCYAP1R1, FCGR2B, EBI3, IFNA8, NR1D1, HMOX1, SPINK5, ESRRB, CRHR1, DEFB115, CGB2, UCN, BPIFB1, IREB2, LCN10, GDF15, ADRB2, IL5, IL11, FAM3D, DEFB110, CCL23, SCGB3A1, FGF18, SEMA3G, HTN3, LMBR1, CASP3, IL4, PPP4C, LIFR, DEFB131B, IL7R, SSTR5, PROCR, IGF2R, PI15, HDAC1, FCGR3B, ANGPT1, FGF8, MTNR1A, CYSLTR1, BRAF, CGB7, DEFB108B, MUC5AC, RBP5, PTH1R, CTSB, IFNLR1, PPP3R1, TCHHL1, CXCL12, CCL20, VDR, IL12RB2, DEFB121, RARA, BDNF, NPR1, IL17D, DEFB103A, NOX4, FGF20, FGF23, DKK1, RBP1, CRIM1, NCK1, DEFB119, SRC, DEFB128, ICOS, EPGN, PTK2B, CALCB, MC2R, PLXNB1, LYZ, PTPN11, PAK6, ULBP3, APOD, IFNL2, CALR, F2R, IL17C, RLN2, PMCH, CTSE, NUDT6, NFKBIE, MICA, FABP4, PYY, MR1, NR2F2, GDF6, NR2C2, TAPBPL, PDGFRL, IL12B, LTBP2, MUC4, MC4R, MYDGF, RHOA, DEFB106A, LEAP2, PRLH, GDF5, PI3, S100A1, HBEGF, IL23A, SEMA4A, PPARA, SCG2, CXCL14, TNFSF14, LRP1, TNFSF11, TAP1, CXCL17, OSMR, IL13RA1, BPIFC, OSGIN1, SEMA3F, SEMA3D, IFNL3, DEFB123, IL10RA, CX3CL1, BMP6, DEFA4, IL10RB, S100A8, CCN3, GUCA2A, GBP2, LTF, PSMD11, KL, CD40LG, PTK2, ADAR, MCHR1, ACVR2B, MALT1, CNTF, BPIFB3, SORT1, NR2F1, NR3C2, PAK5, C8G, PNOC, PSMC3, CD14, FPR2, CD81, CRH, SSTR1, NFYA, UMODL1, INSR, CCN1, IFNL1, NCR1, PSMC4, IL36A, PLTP, RABEP1, DEFB131A, MICB, KIR2DS5, HDGFL3, PROK1, LPA, SHC4, GH2, SHC1, LCN2, S100A9, CCL14, TRAF3, IL31RA, DEFA3, DDX17, LCP2, CD209, IFNB1, NDRG1, FLT3, RORB, CXCL13, PSMD8, OSTN, EPO, TGFBR1, CCL16, INS, NFYB, PTGER3, QRFP, HCST, FGR, HLA-DPA1, ANGPT4, SEMA5B, FABP9, ACKR3, PPP3CC, ENDOU, TPM2, MBL2, ACO1, PAK1, RFXANK, BMP7, CCL26, TNFRSF18, SLC22A17, EPOR, NOS1, VIM, GNRHR, CRIPTO3, SEMA3E, NLRX1, CCL25, APLNR, ERAP1, CD1A, TNFRSF10D, IL23R, AZU1, MSTN, HSPA6, IL19, APOM, SEMA4B, PTH2R, TLR4, PSPN, NEO1, NFATC2, MSR1, CXCL16, S100A2, AVPR2, FGF21, S100A7A, PLAUR, NPY, HNF4A, EGFR, FSHR, CXCL1, PRL, TINAGL1, IL21R, GPR32, FGF9, CD8B, PRKCQ, CD1D, CST4, PSME3, HLA-DQA2, RORA, EPPIN, SLIT2, PDYN, PSME1, PLXNB2, SYTL1, SCTR, TMSB10, DEFB103B, PIK3R2, RXFP2, IFIH1, CSHL1, BPHL, NOD1, SFTPA1, ACKR1, IRF7, WFIKKN1, ABCC4, FLT3LG, KIR3DL1, KCNH2, CELA1, SEMA4C, SEMA3A, NPR3, TNFSF12, DEFB4A, IFNK, GNAI1, CD320, INSL6, SOCS3, SEMA6D, OPRK1, PGC, BMP5, LHCGR, NCK2, LIMS1, TRHR, IFNE, MC1R, THBS1, FGF11, IL17RE, IL25, PDGFRB, RARB, S100A10, TNFRSF11A, SLC40A1, CSF1, KLRC3, IGL, SOCS1, FCN2, BMP2, CTLA4, IL34, PLXNB3, TFR2, NENF, CD48, MAPT, CMTM2, PCSK1, GREM1, RBP4, CALCR, TNFRSF17, PLXNA2, GZMB, AHNAK, TAFA3, MPO, LCN6, TNFRSF6B, UBXN1, OPRD1, LMBR1L, IL27RA, CRLF1, VAV3, TLR2, TBK1, FABP2, SOS1, NOX5, CD22, PRKCB, LANCL1, LTB4R, ACTA1, ANGPTL4, ITGAL, IL2, MMP9, CSF2, SP1, AP3B1, THRB, IL18RAP, CCL4L1, PTGER1, IL36B, ELN, TRIM5, CMTM1, TNC, ELAVL1, HLA-DMA, IL15, NOS2, CD247, PAEP, KLRD1, IGF1R, VTN, CXCR5, BST2, CD28, FAS, CMTM7, AVPR1B, CSRP1, GCG, TGFA, ANXA6, NOX3, NMB, PSMD14, LCK, INHBB, FGF2, CMTM5, S100A11, SEMA6A, CGB5, CSPG5, HTR3E, CGB8, HSP90AA1, PPP3R2, FABP3, RXFP3, IL7, CHGB, TMPRSS6, SH2D1B, ISG20, CMA1, CORT, NR4A1, DEFB134, FGF13, PDGFC, MAP2K2, PDF, NFATC4, RABEP2, CCL8, PIK3R1, ILK, AKT1, IFNA6, NR1I2, FAM3C, PSME2, PIK3CA, IL33R, IL36R, POMC, PSMD2, LEP, RIGI, IFNG, CBLC, ENG, TYMP, SH2D1A, SPP1, HSPA2, ITK, CREB1, SEMA6B, IL21, FGF1, FABP7, INSL4, BPIFA3, ESR2, HLA-DOA, CCR8, RASGRP1, APLN, PDGFA, VEGFD, TRIM22, ROBO1, TLR7, ANGPTL7, PSMD13, LECT2, SFTPA2, SAA2, ZAP70, CLEC11A, CGB1, VCAM1, STC1, FLT4, CD79B, NR1H2, NR3C1, OAS1, BLNK, FCGR3A, CLCF1, CXCR3, HLA-G, CSH1, PSMD5, CCR5, CLEC4M, MLNR, TEK, GRN, CSK, SLC10A2, MAPK1, ACVR1B, BMP1, IL2RA, TACR1, LTBP3, KRAS, CR2, SEMA4D, IL1R2, CXCL9, OPRM1, HSPA4, SOD1, GHR, RBP2, INHBC, MAPK8, TAFA1, SEPTIN7, IL12RB1, STAT3, NFKBIB, WFDC2, TNFRSF21, IL1A, JAG2, KIR2DL5A, CSF2RB, SLC11A1, IFNA10, PSMD10, NTF4, NCOR2, CCL4, TNF, SEM1, TSLP, KIR2DS3, LGMN, PMP2, PTH2, PSMC5, DEFB132, BTK, CKLF, S1PR1, AVP, AMH, GCGR, AGTR1, IFNA21, IL10, RLN1, PF4V1, PIK3R5, GHSR, IL1R1, TCF7L2, SYK, SEMA3B, CHUK, ITGAV, HLA-E, SFTPD, IL22RA1, RBP7, BCL10, VEGFB, VEGFA, DHX58, FGF17, ANGPTL2, S100B, HSPA1B, LTB, HSPA5, IL20RA, BMP15, IL15RA, PTPRC, PPARG, FPR1, KDR, IL3RA, DEFB130B, DEFB114, INHBA, CD40, JAG1, HTN1, HSPA1L, CHP2, PROK2, ICAM2, PGLYRP3, ANOS1, IL22, FYN, CXCR4, SDC4, NPFF, AGTR2, LCN1, TSHR, BACH2, IL31, TAFA2, LHB, CXCL5, NPPB, PGLYRP4, S1PR2, IRF3, LEPR, IL13, CCL27, TNFRSF9, APOBEC3H, ESRRA, TAPBP, PDK1, OGN, IL3, UTS2B, ADIPOQ, IL18, PENK, IL9R, FGF7, HLA-DRB1, IFNA7, ORM2, UBR1, NR2E1, NR0B1, FGFR4, APOBEC3C, IFNA5, DEFB129, DUOX2, AGT, LGR6, FGF3, CD19, RXRG, HTR3B, UNC93B1, NOX1, CXCL8, OSM, INS-IGF2, CCR3, PRDX1, DEFA5, LCN8, IFNAR2, XCR1, HRAS, CSH2, GH1, KIR3DL2, IL17F, PTGFR, HTR1A, ZC3HAV1L, ECPAS, MANF, GDF9, PGLYRP1, RXRB, TMSB15B, DEFB130A, GALP, NR1H4, TGFB1, PSMD6, FABP6, GHRL, TNFSF8, PTH, SERPIND1, DEFB106B, GHRH, EDNRB, TMSB15A, NFATC3, TNFSF13, BECN1, PTGDR, PRF1, IFI30, NFKBIZ, ULBP2, CCL22, NAMPT, ZC3HAV1, C3, GPHB5, KLRC2, PRKCA, GRB2, ANGPTL5, LYN, PIK3CD, S100G, GNRH1, ULBP1, IL2RB, NPPC, SSTR2, BMPR1A, LCN9, SLURP1, NRG2, GPER1, DLL4, LIF, PDIA3, LGR4, HLA-C, RAET1E, DEFB113, IAPP, TNFRSF25, GNLY, FURIN, CYLD, PTGER4, MDK, IL6ST, CSF1R, CRLF2, DCK, PDCD1, PTAFR, FAM3B, FIGNL2, TNFRSF11B, DEFB135, IL17RC, BMP10, SKIC2, TMSB4Y, SEMA4G, GMFB, SBDS, VEGFC, HLA-DRB3, LCN15, CXCR1, IDO1, RFX5, TNFRSF19, TNFRSF13B, PPBP, MX2, S100A12, CRHR2, NRP1, PPIA, SLPI, LTBP1, IGK, MX1, CCR7, TGFB3, FGF14, CTSL, KLKB1, HSP90AB1, BRD8, PPP3CA, INHBE, MAPK3, PTGS2, INHA, STAB2, GPHA2, RETNLB, TSHB, RSAD2, EDNRA, TNFAIP3, APOBEC3A, NRG4, ALB, ERAP2, S100A13, PTGER2, PIK3R3, GALR3, IFNA13, DEFB104B, CD244, IL36G, NCR3, MIF, CSF3R, JUN, MASP2, PSMD3, TPT1, KLRC4, IL26, PTGDS, MLN, STC2, IFNA2, TLR1, IGH, GHRHR, DEFB127, KIR2DL2, HCK, DAXX, FABP5, FGF6, KIR2DL4, TAFA5, GDF10, STAT1, PAK4, TAFA4, SEMA6C, PSMC2, NEDD4, IKBKB, GREM2, TNFSF13B, CCL15, HLA-A, NR1I3, AVPR1A, IL6, TYROBP, JAK1, COLEC10, THRA, F2RL1, PIK3CB, CD1C, LGR5, CCR4, PLA2G2A, CXCL3, HLA-DQA1, RNASE2, DEFB1, IFNA1, NR2E3, PSMD7, NR4A3, EDN2, CCK, XCL2, IFNGR2, CDH1, DEFB136, CMTM8, PSMC1, DEFB112, NCR2, LTA, BID, NRG3, TNFRSF10A, PLSCR1, REG1A, UTS2, PSMC6, KIR2DS1, PLXND1, KLRC1, FGFRL1, DUOX1, TFRC, NR1D2, TRPC4AP, S100Z, CNTFR, CX3CR1, BMP8A, DEFA1, CCR9, LCN12, FABP12, IGF2, CYSLTR2, S100A16, LCNL1, GNRH2, IL24, OGFR, B2M, ITGB2, MMP12, SHC2, PTX3, FGA, CRABP1, SERPINA3, GRK2, TLR8, ARRB1, DEFB104A, CXCR2, PLCG2, SPAG11B, IL38, C5AR2, HJV, DEFB116, HDGF, FGF12, CCL17, LAT, REG3G, MAPK14, SST, HLA-DRA, MET, IL13RA2, MPL, HLA-DMB, CCL18, CDK4, PDIA2, S100A14, LTBR, AR, FGFR1, HLA-DQB1, EED, HMGB1, CCN2, CETP, CCR10, PLXNA3, IL17RB, C3AR1, VIPR1, CAT, COLEC12, RAC3, UCN3, LTBP4, AKT3, PML, CSF2RA, SPAG11A, IRF9, BPIFA1, MASP1, APOH, PLAU, MARCO, BMP8B, BMPR2, FOS, ISG20L2, CCL13, GDF1, PDGFD, AGRP, VAV2, MAP2K1, SCT, ADRM1, CCL5, TXK, PRLR, IGF1, CD1E, OXTR, IFNA14, AEN, PRTN3, CMTM4, FCER1G, TLR3, CCL19, XCL1, CHIT1, LALBA, CAMP, RAF1, IFNAR1, LOC102723407, CXCL11, ANGPTL6, LOC102724971, DEFB107A, LILRB3, GSK3B, CACYBP, CCL3, GAST, A2M, JAK2, CBL, IL2RG, VIPR2, SEMG1, NR5A2, KIR3DL3, TUBB3, SECTM1, CMKLR1, OLR1, CDNF, ADRB1, S100A3, KITLG, CCL7, NR5A1, CRIPTO, MTNR1B, DEFB118, CCL28, DEFB105A, MAVS, CER1, IKBKE, NFAT5, CARD11, MAP3K8, R3HDML, CYBB, GDNF, KNG1, EGF, PROC, CRABP2, IL22RA2, ARG2, GMFG, BIRC5, FGF10, PSMD1, PSMB8, CRP, ARTN, TNFSF15, SHC3, IL1RN, HSPA8, EDN1, IL4R, PGLYRP2, CCRL2, FCGRT, TOR2A, NOD2, NFATC1, IL32, CSF3, ELANE, AZGP1, CD74, SDC2, CCL11, HLA-B, VAV1, PPP3CB, CMTM6, FGF16, CDC42, UCN2, CTSG, NFYC, ANGPTL3, VIP, DES, CALCRL, LEFTY1, IL33, BMP3, SEMA4F, IL18R1, PTPN6, CD4, PIK3CG, TNFSF10, BMP4, ACVR2A, BPIFA2, BPIFB6, CCL24, HLA-DOB, INSL5, NR0B2, NR2F6, NR4A2, PLXNA4, PAK3, DEFB125, SEMA7A, TNFRSF10B, HTR3D, S100P, AMBN, GPR33, PRLHR, PSMD4, CCL2, FASLG, BMPR1B, SAA1, TEC, TNFSF9, BTC, EIF2AK2, DEFA6, PTHLH, HAMP, IL17RA, CCL3L3, WNT5A, ECD, RELB, RELA, GRP, VGF, GDF7, DEFB105B, RORC, ZYX, OASL, DEFB107B, PLXNC1, RAET1L, TYK2, PPARD, PLAAT4, NODAL, TANK, TNFRSF12A, CD3E, HLA-DPB1, BPI, S100A7, FGF4, PDGFB, ESR1, SOS2, LBP, AQP9, RAC1, APOBEC3G, NTS, AGER, RXRA, RFXAP, CD3G, NTF3, PRKCG, AIMP1, FGFR3, GPI, CXCL10, RNASE3, EDN3, NGFR, AKT2, CD72, SH3BP2, NR6A1, IL1B, CD79A, IFNA17, HTR3C, NFKB1, CCR1, PLCG1, HFE, DEFA1B, NPPA, CIITA, TGFBR3, ISG15, CGB3, AREG, LACRT, TNFSF18, ORM1, C5, TIE1, CCR6, GFAP, LEFTY2, CD1B, GLP1R, IL9, TRIM27, RASGRP3, FSHB, PDGFRA, OPRL1, C5AR1, HLA-F, EREG, SLC29A3, CD3D, IFITM1, RAET1G, IL1RAP, FLT1, CTF1, MIA, TG, RNASE7, IFNA16, ACVRL1, ACKR2, DEFB4B, IL20, NGF, TNFRSF1B, CD8A, RXFP1, GDF2, TNFRSF14, CGA, S100A6, ACVR1C, RAC2, PGR, FGFR2, RLN3, LRSAM1, FGF22, NDP, CLDN4, ROBO2, PCSK2, ADIPOR1, CALCA, TNFSF4, HRG, PGF, CRLF3, BPIFB2, IL6R, ARAF, CBLB, BCL3, NRAS, GPR17, ESM1, TKFC, MAP3K14, GLP2R, HLA-DRB4, OBP2A, IL17B, AMHR2, TXLNA, PGRMC2, TAP2, CHP1, NRG1, BPIFB4, TRH, FGF19, IFNA4, ADM, SEMA3C, IRF1, KIR2DS4, ANGPTL1, DEFB124, RARG, RETN, STING1, SLIT1, ESRRG, CHGA, INPP5D, HNF4G, PLXNA1, ADM2, GDF11, RNASEL, SDC3, CCL21, GDF3, IFNW1, IL37, JUND, HSPA1A, KIR2DL3, IRF5, CMTM3, CXCL2, ACTG1, MCHR2, PRDX2, ADIPOR2, NR1H3, TMSB4X, GKN1, PTN, INSL3, TNFRSF1A, GRAP2, PTGDR2, CCL3L1

Column: aging-16-205763-s003.xlsx-Sheet1-Supplementary_Table_2_Immune-related_genes_obtained_from_InnateDB
Genes (1092): MFN2, ORAI1, DEFB103B, TRAF1, CARD16, S100A9, IFIT3, DNM1L, CASP6, STAT1, GNAI2, CAPRIN1, DDIT3, MAP3K8, HDAC2, RAB11A, NFKB1, FBXW5, EGR1, CCL17, PRDM1, C1S, LTBR, PMAIP1, PIK3C3, IRAK3, PIK3CB, REST, IL19, CCL5, FSTL1, SIGLEC9, CCR4, BMX, RAB8A, C4BPA, KDM1A, RNF5, DHCR24, IL1RAP, MS4A8, DDX60L, C1QB, PRL, INPP5D, MAPKAPK2, ARRB2, FADD, IL10, CYLD, AMFR, IL22, NFATC2, PDCD1LG2, NLRC4, ACE2, P2RY14, ISG15, NFAT5, CDK6, TRPM2, RIPK3, TNFRSF12A, HMGB1, TNIP3, MAP2K2, MST1R, DUOX2, SNCA, HERC5, RNASE7, ATF2, DDX41, ADAM17, CXCL14, DHX15, STMN1, SMAD6, SIGLEC6, PKLR, C4A, IDO1, IRAK1BP1, TRIM71, CHGA, BCAR1, CLEC4D, TREML4, INSIG1, C1QC, CXCR4, ACO1, PTPN11, AAMP, RUNX3, DDX21, RGMB, IL36R, STIM1, RANBP9, GPSM1, PLCG2, C5AR1, TRIM37, ABCG1, JUN, CYBB, TECPR1, BCL11B, TLR7, HIF1AN, TRIM67, USP4, EGLN2, EPOR, CAMKK2, PRMT1, UBD, PTMA, IRF2BP1, TRIM5, TRIM6, CLEC1B, CXCL9, IFITM3, FCN2, HIF1A, CYBA, APCS, FGF7, MAP3K14, NUP153, LY96, HRH4, DUSP16, TRAT1, PGLYRP2, APOBEC3A, JAK1, PRKCE, ITGAV, XDH, ELP2, ACAP1, EIF4EBP2, APOA1, PTK2, CGAS, DAGLB, S100A10, IL12B, HACE1, BID, SERPING1, UBE2I, PPP1CC, KIR3DL2, TNFRSF13C, HMGN2, RAC1, NOTCH1, CYTIP, PIK3CG, C2, MTOR, PELI1, AHSG, IL4R, HNRNPL, C1R, TBK1, IL21, FPR1, C4B, KRT16, TREM1, CCR6, THBS1, LRRK2, LGMN, GBP6, FCGR2A, SPON2, NOXA1, SIAH1, CEACAM1, ANXA2, SLC11A1, ZBTB16, HDAC11, TIPE2, IL17F, NAMPT, NLRP10, C5AR2, SOCS6, CD53, NR1H3, MFN1, MID2, CD36, FCN3, GSTP1, RARRES2, SPAG11A, IL5, TRIM42, DUSP1, PIAS3, F2RL2, RPS6KA5, NR3C1, TNFSF9, TOMM70, BTN3A3, CD200, IL20RB, SLAMF6, IL9, PRKN, AKNA, COX5B, NLRP3, E2F1, BIRC5, SELENOK, PIN1, UNC5CL, TRIM21, TNFAIP3, RB1, SKP2, MYO18A, MMP12, IRAK1, LUM, GABARAP, DAXX, MBL2, OAS2, MIF, NOX1, TIRAP, MSR1, SCARF1, IFI27, FER, FREM1, LGR4, MMP9, MAP3K1, LY9, RPS19, TRIM49, MLST8, PLA2G2A, MYH9, DOK3, TRIB2, BIRC2, DUOX1, IL15, REL, C8B, ATG5, TICAM1, SHARPIN, GBP7, RIGI, ZBP1, BECN1, TRADD, CEBPE, RIPK1, KDR, DEFA6, MKNK1, TET2, NR1H4, ING4, SLC15A4, IFITM2, BTN3A1, FCGR1A, ZFPM1, IL17RD, HSPBP1, CSK, HSPA1B, TCF4, ADIPOQ, STAT2, IFI16, CTSK, RETNLB, IRF7, PRKRA, AZI2, MUC1, ICAM1, CASP1, LGALS3, TIFA, FOXO3, IREB2, CD37, SMAD4, IL22RA2, HMOX1, CNPY3, DUSP10, CHUK, FFAR2, OPTN, DCN, ZFPM2, PIK3CD, COCH, CD48, SLAMF1, SERPINE1, ZFP36, MAP2K4, AHR, F2RL1, ELF4, SMAD3, RNF41, SIGLEC11, CD300LF, AP3B1, ASCC3, RXRA, GOPC, IFIT5, ITCH, TRIM28, GRN, IL12A, TRIM38, TRAF3, EHMT2, IL17A, FSCN1, LCP2, IFNLR1, HP, TICAM2, PQBP1, GNB2, TPSB2, MAVS, IGF1, SFTPD, CLEC4C, KEAP1, MRGPRX2, SRXN1, FCRL5, TLR3, CXCR6, RFTN1, ZC3HAV1, MALT1, SIAH2, MARCHF5, TBX21, CEBPD, ECSIT, RAD23A, BGN, CARD9, SCAF11, DR1, DEFA3, GRK2, CALCOCO2, IL20RA, CASP8, EZH2, UBE2W, NFKBIB, CALM1, F2R, TRIM26, PDCD1, NKIRAS2, RELA, TSC22D3, HRG, PPP4C, CD1D, PTX3, F2RL3, MAP3K5, NLRP11, ELF1, EGFR, AIM2, SPPL3, CORO2A, MMP7, PACSIN1, PIAS1, MAP3K3, NUP214, CD81, CD200R1, IFRD1, NTN1, IL1R1, TLR4, BDKRB2, LCN2, MAPK3, SELE, XRCC6, CAMP, PRKDC, UCHL1, MAP3K12, TOLLIP, VENTX, CRP, MAP1LC3C, MAPK14, DHX33, USP2, FXR1, IL31, BAIAP2L1, PPP3R1, IL2, JAM3, CCR3, IRF4, TYK2, IRAK4, EIF2AK2, PGLYRP3, CXCL16, XRCC5, DRD2, YWHAE, IL1RAPL1, SMPDL3B, CASP2, MTA1, PTAFR, NLRC3, IL6, SIGLEC10, CXCL5, IL33R, PML, IFNAR1, DEFA5, PELI3, IKBKG, SH2D1A, PYCARD, ACHE, USP17L2, CD14, STAP2, DNASE2, CTSH, TNFRSF13B, USP25, DEFA1, NLRP9, TRIM23, SMARCA4, EPS8, ITGB3, CDKN2A, RAG1, TLR5, IFNGR2, GNAI3, MRC1, CD86, PPARGC1B, TRAF2, NLRP6, HSPA14, OLFM4, JMJD6, CARD18, CD300A, MID1, MFGE8, TNF, PLAUR, ITGB2, LAIR1, C3, RPL19, SFTPA1, RUBCN, TLR10, C5, SLAMF7, TAB3, PURA, NLRC5, STUB1, COPS8, DHCR7, RNF31, ARF6, TRIM61, CARD6, CSF2, NR4A3, LY86, KHSRP, TRIM24, TNFSF10, PROS1, FLI1, BIRC3, UVRAG, IL17RE, LILRA4, PSMB8, CCNT1, CLEC4E, PIK3CA, CD40, LST1, IRF2, PCBP1, NKIRAS1, BNIP3, C4BPB, COLEC12, RCOR1, ERAP1, IRF5, DHX58, AQP3, ELANE, ITGA3, NFKBIE, CR2, EDN1, SIGIRR, SOCS2, OTUB1, PPP3CA, WNT2B, HSF1, DICER1, TRPV2, GRK5, CTSS, TNFRSF18, LRRFIP1, NXN, LGALS8, AICDA, PTPN2, TRPM5, ARG1, PLG, CEBPA, UBE2V2, PIK3R1, SOCS1, OTUD7B, NLRP14, NFKBIA, IDI1, PRKCD, STAT3, MOV10, CASP12, ID2, MAP2K7, IL6ST, CTSB, DDX1, MX1, CBL, LRRFIP2, TP53, LILRA2, RHBDF2, AKAP10, CASP7, TLR1, SERPINB9, TNFSF4, AGER, NLRP7, TACR1, CCL2, NOD2, IRF3, CCNA2, NLRP13, SYP, YJEFN3, IL7, RBCK1, MAP2K1, CD63, DEFB103A, CTCF, RNF125, TNFSF11, RCAN1, PRTN3, CTNND1, IL27, ERN1, CD209, ELOB, C3AR1, IL2RG, PCBP2, CXCL10, SPINK5, PTPN6, SMARCE1, LGALS9, NOD1, IFNL3, CMA1, SFTPA2, TAX1BP1, IFITM1, LEP, PLEC, SMARCA2, C8G, CASP10, G3BP1, CD27, NLRP2, PYHIN1, ERBIN, IFNL1, RNF135, VLDLR, SIGLEC7, IKBKE, CTSL, TRIM13, IFNA1, MAP3K4, SOCS5, CTNNAL1, SIGLEC8, APOBEC3B, GP2, PSMA7, PADI4, CXCR2, TLR8, NRAS, IL1A, GAS6, TMEM126A, EDIL3, ANPEP, PLA2G4A, IL33, TP73, NFE2L2, ELOC, TPH1, MFF, IL13, MASP1, TRIM9, CNOT8, MAPK8, HAVCR2, GATA3, STAT6, CFP, IGF1R, TRIM56, EIF4E, F11, PRKX, P2RX7, SIGLEC5, IL17C, TRIM32, S100A12, COPS5, SERPINB2, IL32, PTGES, TRIM60, MERTK, CXCL2, CRYAB, CD5L, TNFRSF1B, TP63, ELAVL1, CDC42, VDR, CD300E, OAS1, CXCL11, CFLAR, FOXA2, GJA1, ADCY8, PRKACA, TRIM14, STAT5B, ATG12, BTK, NFIA, IL2RB, C7, PTEN, TLR6, CRKL, SCARB1, MAP2K6, REG3G, SARM1, SLAMF9, ITGAM, SNAP23, RAC2, DMBT1, PPARGC1A, ELMOD2, NUMB, NRIP1, ATG7, PLXNA4, IKBKB, ITGAX, ADAR, STAT5A, IFIH1, BCL2A1, AKT1, APOH, PTGES2, RORC, POLR2F, KDM4A, CNOT4, MASP2, HRAS, ADRB2, VEGFC, PTCH1, SLAMF8, TRAIP, HSP90AA1, OSM, GZMM, ADAM10, GATA6, CLTC, ISG20, FLT4, WAS, RNASEL, LTB4R, DEFB1, DEFB4B, MAPK9, STAT4, SRC, SF3A1, KCNJ8, ZNF423, C6, CXCL1, IL18, NAIP, GPR33, FANCC, RSAD2, DDX3X, TLR9, HDAC1, XIAP, UBQLN1, TSLP, NFATC3, CXCR3, DCD, TBKBP1, BCL2, PARD3, CHAT, SREBF1, NLRX1, MSMO1, TRIM45, GLI1, VASP, TRAFD1, TXNIP, ANKRD17, VEGFA, IFNL2, RUSC1, TRIM50, IRF9, STING1, ANXA4, HSPD1, C1QBP, IFNGR1, IFNE, CD46, VPS45, PSEN2, IL7R, LGALS1, TMED7, AIMP1, ANO6, TNK1, CXCL8, NFATC4, SNX27, OTUD5, APOBEC3G, ICOSLG, KLK1, ATF7, UCP2, TRIM22, MARCO, NUMBL, CD47, RIPK2, TRIM62, RACK1, BTN3A2, CLEC6A, NLRP5, RICTOR, TAB2, TRIM7, SCAMP5, CASP4, TRIM58, SDC4, SAMHD1, EFTUD2, KLF4, MAFB, WFDC12, C9, S100A8, AVP, TRIM55, ITGB1, CLEC7A, PRKCA, CSF2RB, UBE2N, ZC3H12A, GSK3A, UNC93B1, NFKBIZ, TRIM65, NOX4, RHEB, MYC, C8A, BPIFA1, TRIM15, PROCR, SUGT1, PLK1, PGLYRP4, SPP1, CALCA, ANGPT1, HSPA1A, PTGS2, BCL10, TRAF5, HMGB2, PIAS4, ACE, IL18R1, CDK9, KPNA1, CXCR1, ITPR1, PIK3AP1, IRAK2, TRAF6, PIAS2, RGS2, CTLA4, GBP2, TPP2, TRIM27, TREM2, RAD21, GAB1, PPARG, NLRP1, LILRB3, SIVA1, HLA-E, PELI2, TCN1, CTSG, IFIT2, DHX9, ANXA1, TSC1, KITLG, IFNB1, TNIP1, CTSD, CAV1, NCKAP1L, DLK1, HAMP, IL1R2, ULK1, TRIM36, IRF1, CFB, TNFRSF9, PKN1, SIGLEC1, EIF4EBP1, SMAD7, IRF6, BCL3, GATA4, RELB, RPS6KA4, AIRE, CISH, SQSTM1, ATM, ZBTB20, DHX36, DYNC2I2, IRF8, TRIM66, IL13RA1, CD22, LGALS2, ARL5B, SIGLEC15, IL1B, ZMYND11, C1QA, IRGM, MEFV, TYRO3, CSF1R, MAPK1, HOXA9, PGLYRP1, IFIT1, CREB1, IMPDH2, TRIB3, OAS3, CEACAM8, SREBF2, THRB, S1PR1, SPHK1, TRIM8, CCDC88A, WDR62, HMGB3, NLRP8, IL4, SLC22A3, CXCL12, IL37, TGFB1, ARHGAP15, SLX4, LYN, ITPR3, AIP, NEU1, CD274, LAT, WNT9B, FPR2, TPST1, SENP2, MYD88, BNIP3L, CTNNB1, CFH, USP7, OTUB2, CCL1, CXCL13, CEBPB, FCN1, NLRP4, PSTPIP1, IL23A, SOD1, RORA, LGALS4, PLTP, ABCA1, TNFRSF1A, CCR7, IL25, BCL2L1, SEMA3A, CLEC9A, SYK, ATG16L1, TLR2, CFTR, YY1, BST2, TYROBP, SOCS3, TRIM63, IFNG, GSK3B, JAK3, AXL, MAP2K3, XBP1, YBX1, MUL1, PLSCR1, IFI6, JAK2, CD180, AREG, PTK2B, PPIA, PPP1CA, TREML2, SIRPA, ATG9A, WDFY1, CDKN1A, GBP1, ABL1, HS2ST1, IFNA2, MAP3K7, NFKB2, LPCAT2, TAB1, KAT2B, TRIM25, HSP90B1, NLRP12, FZD1, PDE12, WNT3A, CD8A, TANK, NOS2, ATF4, TUFM, GLRX, ETS1, SPI1, TRIM47, PTPRC, SCN5A, MX2, RASGEF1B, ILF3, DEFA4, NFIL3, DAB2IP, IP6K1, ATF3, DEFB114, SIRT1, CAMK2A
